Paper: PMC4511241
Gene lists read by software from the paper's tables and supplementary files (Rummagene). Names were converted to human gene symbols, whatever the organism studied; row order is not kept.

Column: 13059_2015_706_MOESM4_ESM.xls-circRNA_in_HEK293T_cells-Refseq_gene_ID
Genes (142): ACADM, ACAP2, AFDN, AGAP6, AKAP12, AKAP7, AKAP9, ALAS1, ANKRD26, ANKRD36, ANKRD36C, ARHGAP12, ARHGAP5, ARID4B, ASXL2, ATF6, ATG5, ATRX, BAZ1A, BAZ1B, BDP1, BPTF, CC2D2A, CCAR1, CCDC18, CCDC66, CCDC88A, CDYL, CENPE, CEP290, CHD2, CHD7, CNTD1, COCH, CSNK1G3, CSPP1, DDX21, DDX46, DEK, DNAH14, DNAJC1, DNAJC2, DSCC1, DYNC2I1, EDC3, EHBP1, EIF5B, ERBB4, ERC1, EVI5, FARSA, FAT1, FNBP4, GFPT1, GIGYF2, GOLGA4, GPBP1, HDGFL3, HPS5, ITSN1, JMY, KDM5A, KIF20B, KIF5B, KMT2E, KPNA5, LARP1, LARP1B, LRRIQ1, MAN1A2, MAN2A1, MIER1, MSH3, MTDH, MTNAP1, MYO9A, NBPF10, NBPF12, NBPF14, NBPF20, NBPF8, NDUFAF6, NECTIN3, NEIL3, NEK1, NEMF, NOL10, NSRP1, NUDC, OBSCN, ODF2L, OGA, PANK2, PEX3, PHF14, PIBF1, POLA1, POLR3G, PPFIBP1, PRPF40A, PSD3, PSPC1, PTK2, RAB11FIP1, RBBP8, RDX, RNF168, RNF169, RPS17, RSF1, RSRC1, SCAPER, SCFD1, SEC62, SLC8A1, SLC9D1, SLF1, SLTM, SMARCC1, SMC4, SPATA6, SPECC1, SPECC1L, SRPK2, STX2, SYNE2, TCEA1, TCF25, TEX9, TJP1, TSGA10, TYW1, UBAP2, UBE2Q2, UGGT2, UPF2, USP48, VAPB, WAC, ZC3H13, ZHX1, ZMYM4

Column: 13059_2015_706_MOESM4_ESM.xls-circRNA_in_HEK293T_cells-Ensembl_gene_ID
Genes (139): ACADM, ACAP2, AFDN, AGAP6, AKAP12, AKAP7, AKAP9, ALAS1, ANKRD26, ANKRD36, ANKRD36C, ARHGAP12, ARHGAP5, ARID4B, ASXL2, ATF6, ATG5, ATRX, BAZ1A, BAZ1B, BDP1, BPTF, CC2D2A, CCAR1, CCDC18, CCDC66, CCDC88A, CDYL, CENPE, CEP290, CHD2, CHD7, CNTD1, COCH, CSNK1G3, CSPP1, DDX21, DDX46, DEK, DNAH14, DNAJC1, DNAJC2, DSCC1, DYNC2I1, EDC3, EHBP1, EIF5B, ERBB4, ERC1, EVI5, FARSA, FAT1, FNBP4, GFPT1, GIGYF2, GOLGA4, GPBP1, HDGFL3, HPS5, ITSN1, JMY, KDM5A, KIF20B, KIF5B, KMT2E, KPNA5, LARP1, LARP1B, LRRIQ1, MAN1A2, MAN2A1, MIER1, MSH3, MTDH, MTNAP1, MYO9A, NBPF20, NDUFAF6, NECTIN3, NEIL3, NEK1, NEMF, NOL10, NSRP1, NUDC, OBSCN, ODF2L, OGA, PALS2, PANK2, PEX3, PHF14, PIBF1, POLA1, POLR3G, PPFIBP1, PRPF40A, PSD3, PSPC1, PTK2, RAB11FIP1, RBBP8, RDX, RNF168, RNF169, RPS17, RSF1, RSRC1, SCAPER, SCFD1, SEC62, SLC8A1, SLC9D1, SLF1, SLTM, SMARCC1, SMC4, SPATA6, SPECC1, SPECC1L, SRPK2, STX2, SYNE2, TCEA1, TCF25, TEX9, TJP1, TSGA10, TYW1, UBAP2, UBE2Q2, UGGT2, UPF2, USP48, VAPB, WAC, ZC3H13, ZHX1, ZMYM4
